Paper: PMC10794293
Source: Rummagene, which extracts columns of genes from supplementary tables. Genes are given as human symbols even where the study used another organism, and not in the table's order.

Column: fphys-14-1294560.nxml-TABLE_1-Cytokine_Interleukin; fphys-14-1294560.nxml-TABLE_3-Marker; fphys-14-1294560.nxml-TABLE_4-Marker; fphys-14-1294560.nxml-TABLE_5-Marker
Genes (6): IL15, IL10, LITAF, IL13, IL2, IL18
